Paper: PMC5261027
Gene lists read by software from the paper's tables and supplementary files (Rummagene). Names were converted to human gene symbols, whatever the organism studied; row order is not kept.

Column: cddis2016360x2.xlsx-PANC1_SN12C_qHTS_Data-target
Caption: Click here for additional data file
Genes (381): ABCA1, ABCC3, ABL1, ACACA, ACE, ACHE, ADA, ADH1A, ADH7, ADK, ADORA1, ADORA2A, ADORA2B, ADORA3, ADRA1A, ADRA2A, ADRB1, ADRB2, AGT, AHR, AKR1B1, AKR1C1, AKT1, ALDH2, ALK, ALOX15, ALOX5, ALOX5AP, ANAPC1, ANPEP, APEX1, APP, AR, ARF1, ARHGEF1, ATM, ATR, AURKA, AURKB, AVPR1A, AVPR2, BACE1, BCL2, BCL2L1, BIRC5, BLM, BMPR1A, BRAF, BRD4, BTK, CA1, CA2, CA7, CALM1, CAMKK1, CAMKK2, CAPN1, CASP1, CASP3, CASR, CCKBR, CCL2, CCR5, CDA, CDC42, CDC7, CDK1, CDK2, CDK4, CDK7, CDK9, CENPE, CERS1, CETP, CFTR, CHEK1, CHEK2, CHRM1, CHRNA3, CHRNA7, CLCN2, CLK1, CNR1, CNR2, COMT, COX10, CPA1, CSF1R, CSNK1A1, CTSB, CTSK, CTSL, CXCR1, CXCR2, CXCR4, CYP19A1, CYP1A2, CYP2C9, CYP2D6, CYP3A4, CYP51A1, CYSLTR1, DDC, DDR1, DGAT1, DHFR, DHODH, DNMT1, DPP4, DPYD, DRD1, DRD2, DRD3, DRD4, DYRK1A, EDNRA, EGFR, EHMT2, ELANE, ERBB2, ERN1, ESR1, EWSR1, F10, FAAH, FAS, FCGR1A, FDPS, FFAR1, FGF2, FLT1, FLT3, FLT4, GAA, GABRA1, GALK1, GAPDH, GBF1, GCK, GH1, GLS, GPR119, GRIN2A, GRM1, GRM2, GRM5, GSK3B, GSS, GSTP1, GUCY1A2, HAT1, HCAR2, HCRTR1, HDAC1, HDAC2, HDAC6, HDAC8, HIF1A, HK1, HK2, HMGCR, HPD, HPGD, HPRT1, HRH1, HRH2, HSP90AB1, HSPA2, HTR1A, HTR1B, HTR1D, HTR2A, HTR2C, HTR3A, HTR4, ICAM1, IDH1, IDO1, IKBKB, IKBKE, IL2, IMPDH1, INPPL1, IRAK1, ITK, JAK1, JAK2, JARID2, KCNH2, KCNQ1, KDR, KIF11, KIT, LAP3, LCK, LIMK1, LPAR1, LRRK2, LTA4H, MAOA, MAOB, MAP1LC3A, MAP2K1, MAP2K5, MAP3K5, MAP3K7, MAP3K8, MAPK11, MAPK14, MAPK7, MAPK8, MCL1, MDM2, MDM4, MET, MGLL, MGMT, MMP1, MMP13, MMP2, MPL, MT-CO1, MTNR1A, MTOR, MYC, MYH2, MYH7, NAE1, NAMPT, NDUFAF1, NFE2L3, NFKB1, NISCH, NKAIN1, NOS2, NOS3, NOTCH1, NPC1L1, NR1D1, NR1I2, NR1I3, NR3C1, NR3C2, NR5A1, NSMAF, NTRK1, ODC1, OPRD1, OPRK1, OPRL1, OPRM1, P2RX3, P2RX7, P2RY12, PADI1, PAK1, PAK4, PARP1, PCK1, PDE10A, PDE2A, PDE3A, PDE4A, PDE5A, PDGFRA, PDGFRB, PDK2, PDPK1, PFKFB2, PGR, PIK3CA, PIK3CB, PIK3CD, PIK3CG, PIKFYVE, PIM1, PIM3, PKM, PLA2G5, PLCG1, PLK1, PNP, POLR2A, PPARA, PPARD, PPARG, PPP1CA, PRDX1, PRKAA1, PRKCA, PRKCB, PRKDC, PSMD1, PTGDR, PTGDR2, PTGS1, PTGS2, PTK2, PTK6, PTP4A1, PTPN11, PYGL, RAC1, RARA, RARB, RARG, RASAL1, RIPK1, ROCK1, ROCK2, RORB, RPS6KA1, RPS6KB1, RRM1, RRM2, RXRA, S1PR1, SCD, SCN10A, SCN2A, SCN5A, SCN9A, SCNN1D, SERPINE1, SGK1, SHH, SIGMAR1, SIRT1, SIRT2, SLC16A1, SLC18A2, SLC6A1, SLC6A3, SLC6A4, SLC6A9, SMO, SPHK1, SPHK2, SRC, SRD5A1, SSTR1, SSTR4, STAT3, SYK, TACR1, TACR2, TACR3, TBXA2R, TEK, TERT, TLR4, TLR7, TNF, TNK2, TNKS, TOP1, TOP2A, TOP2B, TP53, TPO, TPSAB1, TRHR, TRIO, TRPV1, TRPV4, TTK, TUBB, TXNRD1, TYK2, TYMS, USP10, USP2, VDR, VEGFA, VKORC1, WEE1, WNT1, WNT5A, XDH, XIAP, XRCC1

Column: cddis2016360x2.xlsx-Pan_Actives_30-target; cddis2016360x2.xlsx-Pan_Actives_30-Target
Caption: Click here for additional data file
Genes (32): AHR, AKT1, AR, AURKA, BCL2, BCL2L1, BIRC5, BMPR1A, CAMKK2, CCR5, CDK4, EGFR, HSP90AB1, IDO1, IKBKB, ITK, JAK2, MAPK8, NFE2L3, NFKB1, OPRL1, PDE5A, PIK3CA, POLR2A, PRDX1, PRKCA, PSMD1, RARB, STAT3, TOP2A, TXNRD1, WNT1

Column: cddis2016360x2.xlsx-Pan_Actives_-1_1_-1_2-target
Caption: Click here for additional data file
Genes (19): BIRC5, CCR5, CDK1, GSK3B, HSP90AB1, HTR4, MTOR, NFKB1, PGR, PIK3CA, PIM3, PNP, POLR2A, PPP1CA, PRDX1, PSMD1, RASAL1, STAT3, TXNRD1

Column: cddis2016360x2.xlsx-Pan_Actives_-1_1_-1_2-Target
Caption: Click here for additional data file
Genes (18): BIRC5, CCR5, CDK1, HSP90AB1, HTR4, MTOR, NFKB1, PGR, PIK3CA, PIM3, PNP, POLR2A, PPP1CA, PRDX1, PSMD1, RASAL1, STAT3, TXNRD1

Column: cddis2016360x2.xlsx-PANC1_Pan_Activ_-1_1_-1_2-target; cddis2016360x2.xlsx-PANC1_Pan_Activ_-1_1_-1_2-Target
Caption: Click here for additional data file
Genes (31): BIRC5, CCR5, CDK1, CDK2, CFTR, EGFR, GSK3B, HSP90AB1, HTR4, IDO1, IKBKB, JAK2, MTOR, NDUFAF1, NFKB1, NKAIN1, P2RY12, PGR, PIK3CA, PIM3, PNP, POLR2A, PPP1CA, PRDX1, PRKCA, PSMD1, RASAL1, STAT3, TLR7, TOP1, TXNRD1

Column: cddis2016360x2.xlsx-SN12C_Pan_Activ_-1_1_-1_2-target; cddis2016360x2.xlsx-SN12C_Pan_Activ_-1_1_-1_2-Target
Caption: Click here for additional data file
Genes (27): ADH1A, BIRC5, CCR5, CDK1, EGFR, FLT3, HDAC1, HSP90AB1, HTR4, IKBKB, MAPK8, MTOR, NFKB1, PGR, PIK3CA, PIM3, PNP, POLR2A, PPP1CA, PRDX1, PSMD1, RASAL1, STAT3, TOP1, TOP2A, TUBB, TXNRD1

Column: cddis2016360x3.xlsx-PANC1-Target; cddis2016360x3.xlsx-PANC1-Target_1; cddis2016360x3.xlsx-SN12C-sym; cddis2016360x3.xlsx-SN12C-sym_1
Caption: Click here for additional data file
Genes (150): ABL1, ACE, ACHE, ADORA1, ADRA1A, ADRA2A, ADRB1, ADRB2, AGT, AKR1B1, AKT1, ALK, ALOX5, AR, ATM, AURKA, BCL2, BCL2L1, BRAF, BRD4, BTK, CA1, CAMKK2, CASP1, CASP3, CASR, CCR5, CDK1, CERS1, CETP, CFTR, CHEK1, CHRM1, CHRNA3, CNR1, CSF1R, CYP19A1, CYP1A2, CYP2C9, CYP51A1, DHFR, DNMT1, DPP4, DRD1, DRD2, EDNRA, EGFR, ERBB2, ESR1, FAS, FCGR1A, FLT1, FLT3, GABRA1, GRIN2A, GRM5, GSK3B, HDAC1, HDAC6, HIF1A, HMGCR, HRH1, HSP90AB1, HTR1A, HTR1B, HTR2A, HTR3A, HTR4, IDH1, IKBKB, IMPDH1, IRAK1, ITK, JAK1, JAK2, KDR, KIF11, KIT, LCK, MAOA, MAP2K1, MAPK14, MAPK7, MAPK8, MCL1, MDM2, MET, MMP1, MTOR, NFKB1, NOTCH1, NR1I3, NTRK1, OPRL1, OPRM1, P2RX7, P2RY12, PARP1, PDE3A, PDE4A, PDE5A, PDGFRB, PDPK1, PGR, PIK3CA, PIK3CB, PIK3CG, PIM1, PLK1, POLR2A, PPARA, PPARD, PPARG, PRKAA1, PRKCA, PRKDC, PSMD1, PTGDR2, PTGS1, PTGS2, PTK2, PTP4A1, RARB, ROCK1, RPS6KA1, SERPINE1, SHH, SIGMAR1, SIRT1, SLC6A4, SMO, SPHK1, SRC, STAT3, SYK, TBXA2R, TERT, TNF, TOP1, TOP2A, TOP2B, TRPV4, TUBB, TXNRD1, TYK2, TYMS, VDR, WNT5A, XDH, XIAP

Column: cddis2016360x3.xlsx-PANC1-Target_2
Caption: Click here for additional data file
Genes (23): AKT1, AURKA, BCL2L1, CDK1, EGFR, ERBB2, FCGR1A, GSK3B, HSP90AB1, IKBKB, ITK, JAK2, MAP2K1, MTOR, NFKB1, PIK3CA, PRKCA, PSMD1, SMO, SRC, STAT3, TOP1, TOP2A

Column: cddis2016360x3.xlsx-PANC1-Target_3
Caption: Click here for additional data file
Genes (33): AKT1, AURKA, BCL2L1, CAMKK2, CDK1, CHEK1, EGFR, ERBB2, FCGR1A, FLT1, GSK3B, HDAC1, HSP90AB1, IKBKB, IMPDH1, ITK, JAK2, MAP2K1, MAPK8, MET, MTOR, NFKB1, P2RX7, PDPK1, PIK3CA, PLK1, PSMD1, SMO, SRC, STAT3, TOP1, TOP2A, TUBB

Column: cddis2016360x3.xlsx-SN12C-sym_2
Caption: Click here for additional data file
Genes (15): AURKA, BCL2L1, EGFR, FLT1, HDAC1, HSP90AB1, JAK2, MAPK8, MTOR, NFKB1, PIK3CA, PSMD1, STAT3, TOP1, TOP2A

Column: cddis2016360x3.xlsx-SN12C-sym_3
Caption: Click here for additional data file
Genes (32): ABL1, AKT1, AURKA, BCL2L1, CAMKK2, CDK1, EGFR, ERBB2, FLT1, GSK3B, HDAC1, HMGCR, HSP90AB1, IKBKB, IMPDH1, ITK, JAK2, LCK, MAP2K1, MAPK8, MET, MTOR, NFKB1, PIK3CA, PRKCA, PSMD1, SMO, SRC, STAT3, TOP1, TOP2A, TUBB
